Paper: PMC8617973
Source: Rummagene, which extracts columns of genes from supplementary tables. Genes are given as human symbols even where the study used another organism, and not in the table's order.

Column: genes-12-01820.nxml--Gene_OMIM
Genes (16): AAGAB BCKDHB BLM CTNS CYP11B1 EPM2A F7 GBA1 HGSNAT IDS LAMA3 LIPA NAGLU PRSS56 SGSH TMEM216
